Paper: PMC11613745
Source: Rummagene, which extracts columns of genes from supplementary tables. Genes are given as human symbols even where the study used another organism, and not in the table's order.

Column: 12935_2024_3589_MOESM6_ESM.csv--Unnamed_0
Genes (7): OPN4, ACSL1, NPR3, ADH4, XG, NLGN1, ABCB5

Column: 12935_2024_3589_MOESM7_ESM.csv--Unnamed_0
Genes (520): MEDAG, FMO2, TFPI, RBPMS2, PLCZ1, KCTD12, KCNA6, CYP26B1, JPH2, GALNT8, KCNA2, IQSEC3, VIM, ADGRL3, FILIP1, PDZD2, PRCD, DMRT2, TMEM37, GSTM5, CDH20, DAAM2, FAM89A, ABCB5, SCARF1, CDO1, LCN6, NMB, NR4A3, CNTNAP3B, PTGIS, ACO1, CARD6, SSTR1, GOLGA8K, FHL1, PALM2AKAP2, TDRD10, TIMP4, PRG4, VGLL3, C2CD2, GPX3, KIF26A, GALNT15, ARHGAP24, EXOC1L, CAV1, CFL2, CYTL1, PRELP, LTBP4, F3, CD34, ROBO3, GFRA2, C1QTNF1, PTGFR, APCDD1, OAF, DNASE1L3, GNG11, CETP, FXYD2, MMP19, WSCD1, STBD1, PHKG1, WASF3, SEMA3D, FAM162B, VWF, ALPK3, RHOQ, KIT, ADGRG4, PLN, AK5, SAMD4A, FGFBP2, MYO7B, PODN, PID1, SCTR, PROX1, G0S2, SCN5A, SLC2A4, EMP1, SRPX, CAV2, CCN1, DNAJB4, AVPR1A, ACSL1, ANGPTL5, CLEC1A, ESM1, FAM13C, RGS7BP, ANGPT1, WSCD2, KLF14, CCL16, PGAP4, SPRY2, GNG2, GDPD5, FGF2, EHD2, ATP8B4, MAP1LC3C, TCF15, MAF, ANGPTL4, ZC3H12C, CYRIA, HBA2, SYNPO, OTC, LGI4, PLA2G5, ADH1C, HYCC1, SOX7, CLEC14A, CALB2, PLPP1, CYGB, SLC29A4, TSPAN11, ACVRL1, APOL5, SNCA, GRIN2B, DPT, NR4A1, CCDC178, TTLL10, CHRDL1, XPNPEP2, TYRO3, AKR1C2, HMCN2, CSF3, CIMAP1C, THRSP, KCNJ16, SLC10A6, SIK2, KANK1, DCDC2C, SLC22A3, SHISA3, CREB5, GABRG1, NDN, HOXA10, P2RY12, SV2B, CCN5, NRP1, PPARG, ESAM, ATF3, SPNS2, CPM, GPAT3, ABCA1, DLGAP2, MYZAP, PALMD, SMIM10, SPTB, NPR3, SPX, EGR2, FSTL1, NMT2, RECK, AFAP1L1, NAALAD2, PTPRM, DGAT2, PLPP7, HBA1, NPAS4, HCAR2, CPA2, CD93, SPOCK3, LPL, NOTCH4, IL17D, ECSCR, FILIP1L, RASIP1, ANKRD53, GRK3, INMT, GABRE, DCN, MYH11, ADAMTSL4, TMEM88, CCDC141, PCOLCE2, CIDEA, SOBP, TRPM6, RERGL, TINAGL1, FOSB, ADGRA2, GSN, CPXM2, GYS2, MTURN, FGF16, LRCH2, VIP, P2RX6, OGN, CSRNP1, DMRT3, PPP1R12B, LOXHD1, HAS3, PHYHIP, PRRT4, PLCXD3, GNAI1, CDH13, CFD, MAB21L1, ROBO4, GDF10, CLEC3B, TMEM220, AQP1, CAVIN1, FAM124B, USHBP1, SPMIP8, PCDH18, MECOM, MYCT1, GPR146, GFAP, NMUR1, MLXIPL, PLPP3, ANGPTL2, SERPINF1, COL25A1, PDE1B, DENND2A, PFKFB3, CLDND2, CYYR1, KLF4, OPN4, AADAC, FAM110D, CCDC152, LHFPL6, ANGPTL8, RARRES2, LRP1, ZFP36, HBB, TLL1, C11orf96, XG, HAS1, RASA3, KCNB1, CNTFR, SLIT3, CA3, CRHR2, SMAD9, IL6, GEM, TMOD1, RNF150, CRYAB, NR3C2, NPY2R, PAK3, ADGRL4, RAPGEF3, MRGPRX2, CCL24, TRIM61, MRAS, PLPPR4, AVPR2, MEF2C, GREM2, GIPC2, PENK, RBP4, CELF2, TGFBR3, KLF15, SNTG2, SCN4B, STXBP6, PRDM16, MME, CBLN4, TREH, EBF3, RGN, RBP7, ETS2, VWCE, TNNT3, NWD2, LMOD1, SEMA3A, GPIHBP1, ZFPM2, MFAP5, RGS6, PKDCC, PLAC9, CTXN1, SPRY1, SYPL2, RHOJ, CAT, NECTIN3, TNFRSF10D, HTR2A, HBEGF, APOB, PPP1R1A, ID1, OPRPN, PLAAT5, BMP6, COX7A1, CNN1, CCN3, CD302, MMP27, EPB41L2, ADH4, F13A1, SOD3, FEZ1, EGR1, MYO16, PLXNA4, NLGN1, AIFM2, ENPP2, NXNL1, CCDC3, TSLP, HOXA5, LMO2, HOXA6, MAOA, KCNAB1, CCDC80, SLC14A2, SPTBN1, BMP2, DEPP1, ITGA7, GPR142, NPR2, AGPAT2, ABCC9, MAPK10, TLCD2, KLHL29, GPC3, LYVE1, SOX18, DUSP1, AGMO, FNDC4, IGFBP6, SLC19A3, FGF7, IRX6, PCK1, PDE1C, PRKAR2B, SAMD5, TIE1, MGARP, ZEB2, MEOX2, SLC22A12, LRRC3B, CNKSR2, CNRIP1, WNT9B, FFAR4, KANK3, CCDC85A, NNAT, HSPA12B, DMD, SOX17, UTS2B, TWIST2, NT5E, RGL1, GRK5, LGALS12, NPR1, EPAS1, GPBAR1, FFAR3, DIPK2B, MMD, CFI, CACHD1, SCN9A, FERMT2, PLVAP, SH3BGRL2, MMP28, TAMALIN, KY, CYP11A1, NRN1, GYG2, ADAMTS1, MS4A4E, CLDN5, SLC2A3, BST1, PTH1R, RNASE7, FLNC, EGFLAM, SGCG, ADCYAP1R1, LIMS2, SYNE3, MMRN1, AKR1C3, ALPL, RNF157, SEL1L2, SPATA9, PAMR1, FABP4, MYLK, NMNAT2, SNCG, FAM43A, MYOCD, SLC1A7, CEBPA, SFRP4, MMP11, C6, ESR2, HYAL1, HLF, ANXA1, MYOC, PCDH9, EEPD1, CUBN, EFEMP1, RETSAT, CHST7, SCN4A, IRAK3, GPR34, AKR1C1, LMX1A, SHANK3, LAMA4, PECAM1, USP44, SYT15, PNPLA2, PAPPA2, PDGFRA, PLAGL1, COL10A1, C2CD4B, ADGRD1, FAM107A, KCNA5, FAM180B, KLHL30, IGF1, FAM149A, C1QTNF9, MGLL, TMC2, FHL5, PPP1R14A, ADAMTS5, GOLGA8M, ACKR4, SPAAR, CD248, ISM1, CDH5, MCAM, TMEM170B, ALAS2, ELOVL3, HSPB6, MAP7D3, ECM2, VLDLR, ACADL

Column: 12935_2024_3589_MOESM8_ESM.csv--Unnamed_0
Genes (474): DIPK2B, JPH2, CCDC80, DPT, TIE1, DCN, SLC14A2, SHANK3, GNG11, SEMA3A, GYG2, KANK1, FFAR3, TIMP4, CDH5, GDF10, MYO16, BMP2, AVPR2, GRK5, P2RY12, AK5, PRCD, ANGPTL4, MAP7D3, C1QTNF9, ID1, PLAC9, LCN6, GPBAR1, ALPK3, GNAI1, SOX7, KLHL30, RHOJ, PCDH9, CDH20, SCARF1, SLC10A6, HAS1, CAVIN1, MTURN, NMB, ARHGAP24, CAT, DEPP1, MMP27, CCL16, ITGA7, TWIST2, KLHL29, ADGRD1, CDO1, CLEC1A, AGPAT2, CHST7, ZFPM2, NPY2R, SAMD5, CCDC178, CCN1, KLF15, RASIP1, CAV1, PRDM16, OGN, MEDAG, STBD1, RNF150, COX7A1, FAM162B, HOXA5, GRK3, CYP26B1, ADH1C, SLC2A3, PID1, RGS6, PLPP7, CCDC141, SLC22A3, SEL1L2, RNF157, OTC, SLC22A12, NAALAD2, GNG2, RHOQ, GIPC2, ANGPT1, CPM, ANGPTL5, PTPRM, CYTL1, MYOC, SLC1A7, SOX18, GPR34, CD302, LOXHD1, WNT9B, MAP1LC3C, AADAC, GPC3, EGR1, LTBP4, RETSAT, ACSL1, CLDN5, TYRO3, FOSB, ACVRL1, FMO2, DCDC2C, ANGPTL8, NRN1, ADGRL4, ECSCR, APOB, MECOM, ROBO3, GYS2, SPRY1, CDH13, TLL1, VGLL3, TMEM170B, SMAD9, GABRG1, CCL24, GPR146, VIM, GDPD5, PFKFB3, HBB, ANKRD53, P2RX6, FGF2, CAV2, FNDC4, CD34, C6, FEZ1, ROBO4, TMEM88, KANK3, MYO7B, LIMS2, ESR2, HSPA12B, MYZAP, LRP1, HOXA6, AVPR1A, SCN5A, DMRT3, PDZD2, NWD2, PLA2G5, SOBP, VWF, PPP1R14A, RNASE7, HYCC1, CLEC3B, SIK2, RBP7, HMCN2, PODN, SLC19A3, CARD6, SNCG, WASF3, PCK1, ACKR4, PALM2AKAP2, RGL1, CPA2, GABRE, MLXIPL, COL25A1, SEMA3D, PLCXD3, LAMA4, FABP4, RBP4, FLNC, WSCD1, SH3BGRL2, HAS3, DGAT2, PLCZ1, ADAMTS5, SERPINF1, DMD, NECTIN3, ADGRA2, PLAAT5, SFRP4, DNAJB4, AKR1C1, FHL5, HYAL1, MMD, ISM1, CNTNAP3B, ADH4, ADCYAP1R1, RGS7BP, EGR2, FFAR4, GPX3, PLXNA4, NR4A1, KLF4, MMP11, FILIP1L, PRELP, DUSP1, SNCA, EGFLAM, SNTG2, SAMD4A, CIDEA, ZC3H12C, NDN, SYPL2, PRRT4, PHKG1, USP44, CNRIP1, TSLP, VWCE, COL10A1, NT5E, GOLGA8K, HOXA10, LRCH2, SPRY2, MRAS, HBEGF, SPATA9, NXNL1, SYNPO, CHRDL1, MCAM, ENPP2, IGFBP6, OAF, LGALS12, LPL, GALNT8, ELOVL3, NPR3, C2CD2, SPNS2, FAM124B, XG, SCN9A, VIP, MRGPRX2, CYYR1, ESAM, CPXM2, FILIP1, ZFP36, VLDLR, FGF7, AKR1C3, FAM43A, TFPI, MEF2C, ECM2, KIF26A, SPTBN1, DENND2A, CD93, EEPD1, APCDD1, AFAP1L1, KCNAB1, CSRNP1, NOTCH4, PAPPA2, KCTD12, ZEB2, GFAP, MEOX2, ACO1, TMOD1, SLC29A4, ESM1, SHISA3, KCNA5, CCDC85A, FGF16, PLPP3, CLDND2, NPR2, CFL2, SYNE3, CNN1, TMEM37, MAB21L1, C1QTNF1, EBF3, PPP1R12B, FAM110D, PGAP4, EXOC1L, CIMAP1C, RBPMS2, FGFBP2, SPOCK3, LYVE1, CRHR2, NR3C2, ABCB5, SLIT3, MFAP5, BMP6, RAPGEF3, IGF1, CREB5, EFEMP1, KCNA6, HBA1, NLGN1, SOD3, IL6, LMO2, SOX17, RERGL, INMT, CTXN1, AGMO, HSPB6, MYH11, CALB2, DAAM2, F3, MS4A4E, GPIHBP1, NPR1, KIT, FHL1, CCN5, FAM180B, IL17D, CUBN, PPP1R1A, CLEC14A, PECAM1, NRP1, IRX6, CA3, ADGRG4, PENK, PLPP1, CYP11A1, PLVAP, MYOCD, GEM, KY, ALPL, GREM2, SMIM10, SYT15, ADGRL3, TLCD2, ABCA1, CRYAB, ALAS2, CCDC3, PNPLA2, CCN3, PLN, HCAR2, GOLGA8M, TMEM220, HTR2A, TSPAN11, PLAGL1, GSTM5, SLC2A4, TCF15, PLPPR4, G0S2, DMRT2, ADAMTS1, SPAAR, CSF3, RASA3, MGARP, FAM107A, NMUR1, GRIN2B, ATP8B4, ABCC9, PKDCC, FERMT2, PPARG, MYLK, CELF2, NMT2, CFD, GSN, PRG4, PTGIS, GPAT3, MMP28, PROX1, TDRD10, RGN, SV2B, PAMR1, TNFRSF10D, CD248, RECK, FAM89A, TRIM61, CYGB, DNASE1L3, F13A1, PCDH18, TAMALIN, AQP1, CBLN4, PTH1R, PTGFR, USHBP1, MGLL, GPR142, LGI4, PDGFRA, HBA2, CNKSR2, LHFPL6, MMRN1, EPB41L2, RARRES2, SCTR, KCNA2, LMOD1, MME, FSTL1, PALMD, CETP, TRPM6, FAM149A, FXYD2, SPX, FAM13C, OPN4, BST1, PCOLCE2, XPNPEP2, ACADL, EMP1, AKR1C2, LRRC3B, PHYHIP, SCN4A, CEBPA, TMC2, ANXA1, C11orf96, AIFM2, MYCT1, UTS2B, MMP19, NR4A3, SCN4B, CNTFR
